Paper: PMC12542944
Source: Rummagene, which extracts columns of genes from supplementary tables. Genes are given as human symbols even where the study used another organism, and not in the table's order.

Column: sciadv.adz6792.nxml-Table_2-siRNA
Genes (10): COPA, COPG1, IPO4, IPO5, IPO7, IPO8, IPO9, KPNA2, KPNB1, PSEN1

Column: sciadv.adz6792_sm.pdf-0-HPV16_L1
Genes (89): ABHD14B, AP5B1, ARFGEF2, ATL3, ATP5F1A, ATP5F1B, ATR, AUP1, BANF1, CAD, CAND1, CDK1, CERS2, COG2, COPA, COPB1, CPS1, CSE1L, DDOST, DNAAF5, DPM1, DYNC1H1, ESYT2, FANCI, FASTKD2, FASTKD4, FIG4, GCN1, HACD3, HEATR1, HEATR5A, HLA-C, ILF2, IPO4, IPO5, IPO7, ITGB1, KPNB1, MSH6, MTOR, MYBBP1A, NAMPT, NAP1L1, NCSTN, NOP9, OPA1, PFKL, PFKP, PHGDH, PRKDC, PTBP1, RARS2, RNF213, RPN1, RPN2, RPS7, SERPINH1, SIGMAR1, SLC1A5, SLC25A6, SLC27A2, SLC38A5, SLC3A2, SLC44A2, SLC7A11, SNAP23, SPG11, SSR4, TAP1, TARBP1, TBC1D25, TBCD, TFB2M, TFRC, TMEM43, TNPO1, TRIP13, TTI2, TUBB2B, TUBB4A, TUBB6, VAC14, VCP, VPS51, XPO1, XPO4, XPO5, XPOT, ZFYVE26

Column: sciadv.adz6792_sm.pdf-1-ASPH
Genes (97): ALDH3A2, ARCN1, ARF3, ARL1, ARL6IP5, ARL8A, ARMC6, ATP2A1, ATP2A2, ATP2B1, ATP2B4, ATP5MF, ATP5PD, ATP5PO, ATP6AP2, BRI3BP, BZW2, CA12, CCT6A, CDS2, CLTC, COG1, COQ8B, DAGLB, DERL1, DNAJA1, DNAJA2, ECPAS, EIF4A2, ERAP1, FADS1, FAR1, FITM2, G3BP1, GANAB, GART, GEMIN4, GRWD1, H4C1, HACL2, HADHA, HK2, HLA-B, HNRNPF, HSD17B10, HSP90AB1, HSPA2, IPO8, LAMTOR1, LMAN2, LPCAT1, MCM7, MOGS, NAP1L4, NDUFS3, NF1, NPEPPS, NUBP2, NUP205, PCMT1, PDCD6, PDIA3, POLDIP2, PRSS21, PRXL2A, PSEN1, PSMC3, RCN2, RPL10A, RPL27, RPL3, RPL9, RPS18, RPS2, RPS24, RUVBL1, RUVBL2, SAMD4B, SDCBP, SLC1A3, SLC25A5, SLC38A2, SLC7A5, SPNS1, SQOR, STOM, TELO2, TIMM50, TMEM33, TNFAIP2, TNPO3, TUBA4A, TUBAL3, UBE3C, UNC45A, UNC93B1, XRCC6

Column: sciadv.adz6792_sm.pdf-2-VPS50
Genes (100): ABCB6, ACAT1, AHSA1, ALG1, AP5S1, ARF4, ARRDC3, ATP1A1, ATP1B3, ATXN10, BCS1L, CALU, CCT5, CEPT1, CHP1, CIAO2B, CLPTM1L, COG3, COPE, CTSB, DAG1, DHX9, DSG2, EEF1B2, EGFR, ENG, EZR, F11R, HEATR6, HNRNPH2, HSPA4, IPO9, KDELR1, LGALS1, LGALS3BP, LRRC59, MAP1LC3B, MBOAT7, MOB1B, MPDU1, MSH2, MTHFD1, MYO1E, NDUFA9, NOTCH2, NUBPL, NUP93, OSTF1, PCNA, PIGK, PIGS, PLD3, PREB, PSMA4, PSMC6, PTDSS1, RAB10, RAB1A, RAB7A, RAB9A, RER1, RHBDD2, RICTOR, ROBO1, RPL13, RPL15, RPL23, RPL6, RPS28, RPS3A, RPS4X, S100A16, SDF4, SEC22B, SEC61A1, SFPQ, SKIC2, SKIC3, SLC16A3, SLC25A17, SLC7A2, SNX17, SPIN1, SSR1, SUB1, SUCLG2, TAGLN2, THEM6, TMCO1, TMED10, TMEM106C, TMEM109, TMEM59, TNFRSF1A, TNFRSF21, TTC27, UNC13D, VKORC1L1, YWHAB, YWHAQ

Column: sciadv.adz6792_sm.pdf-3-ATP5F1
Genes (97): AAR2, ABCC1, ACAD9, ACADVL, AGTRAP, AIFM1, ANXA9, APOB, ASS1, CAPZA1, CCT3, CCT7, CDIPT, CLN6, CLUH, COG5, COG6, COG7, COMMD2, COPB2, COPG1, DHRS7B, DNAJA3, DOCK1, DPH6, DYNLRB2, ECSIT, ELMO2, ESYT1, FAF2, FANCA, FANCD2, FANCF, FIS1, GGTLC2, GPHRB, HADHB, HEATR1, HEATR3, HK3, ITGA2, LPCAT4, MAN1B1, MAT2A, MDN1, MMS19, MZT2A, NDUFA5, NDUFS8, NUP210, OPA1, PABPC1, PCBP2, PDS5A, PFKM, PIGT, PIGU, PON2, PRDX3, PSMB2, PSME3, PTPMT1, RELCH, RPL11, RPL22, RPL23A, RPS15A, RPS19, RPS23, RPS6, RPS8, RPS9, RUSF1, SCARB1, SERBP1, SLC1A1, SLC1A4, SLC27A4, SLC2A1, SLC39A6, SRPRB, SSBP1, SSR3, STT3A, SYNCRIP, TARDBP, THADA, TOR2A, TSR1, TTI1, TUBB3, TUFM, UBE2O, VAMP7, VPS53, XPO6, ZCWPW2

Column: sciadv.adz6792_sm.pdf-4-SMN1
Genes (93): ACTA2, ACTG1, AGPAT1, ANXA1, ANXA2, APOL1, C1QBP, CA9, CANX, CFL1, CLIC1, CLPX, EEF1A1, EEF1G, EEF2, EIF2S3B, EIF5, ENO1, ENO3, FASN, FXR2, GAPDH, GCG, GPI, H2AC12, H2BC3, HAX1, HBA1, HBB, HNRNPA1L2, HNRNPA2B1, HNRNPD, HNRNPK, HNRNPM, HNRNPU, HSD17B4, HSP90AA1, HSP90B1, HSPA1B, HSPA1L, HSPA5, HSPA8, HSPA9, HSPB1, HSPD1, JMJD1C, LDHA, LDHB, LMNA, NPM1, NUCLEOLIN, PDIA6, PFN1, PGAM1, PGK1, PKM, POLD1, PPIA, PPIB, PRDX2, PRDX4, PRDX5, PRSS2, PUF60, RIN1, RPL12, RPL14, RPL31, RPL38, RPL4, RPL7, RPL7A, RPLP0, RPLP1, RPLP2, RPS10, RPS16, RPS3, RPSA, S100A11, SNRPE, SRSF7, STK38, TKT, TPI1, TRIM21, TUBA1C, TUBB, TUBB4B, TUBGCP2, UBA52, YWHAE, YWHAZ
